Paper: PMC2993662
Source: Rummagene, which extracts columns of genes from supplementary tables. Genes are given as human symbols even where the study used another organism, and not in the table's order.

Column: 1477-5956-8-57-S3.XLS-pantherGeneList-Unnamed_1
Caption: Our combination of 2-DE and 1D-LC approaches enabled the first ever identification of about 4**3**  Additional File 3The complete gene list extracted from PANTHER and corresponding to all identified proteins  Click here for file
Genes (339): ABHD14B, ACADVL, ACLY, ACO1, ACTA2, ACTB, ACTC1, ACTN1, ACTR2, ACTR3, ADA, AHCY, AKR1B1, ALB, ALDH2, ALDH4A1, ALDH7A1, ALDH9A1, ANKFY1, ANP32A, ANXA1, ANXA11, ANXA2, ANXA5, ANXA6, AP2A2, AP2B1, AP2M1, APOA1, APOA2, APRT, ARPC4, ARPC5, ARPC5L, ATAD5, ATIC, ATL3, ATP5F1A, ATP5F1B, ATP5F1C, ATP5MF, ATP5PB, ATP5PD, ATP5PF, ATP5PO, CALR, CALU, CAND1, CAP1, CAPN2, CAPZA1, CAPZB, CAV1, CAVIN1, CCT2, CCT4, CCT6A, CDC37, CDH13, CEP170B, CFL1, CLIC1, CLIC2, CLIC4, CLTC, CMPK1, CNNM4, COPB1, COPG1, COTL1, COX6A1, CPNE1, CRIP2, CS, CSTB, CTH, CTNNB1, CTSB, CTSC, CTSD, CYB5R3, DARS1, DBI, DCTN2, DDAH1, DDOST, DDX17, DDX3X, DDX5, DHX9, DOCK8, DYSF, EEF1A1, EEF1B2, EEF1G, EEF2, EFTUD2, EHD2, EIF3E, EIF3M, EIF4A1, EIF5A, ENTPD8, EPRS1, ERP29, ERP44, ESD, ESYT1, ETFB, EZR, FASN, FKBP1A, FLNA, FLNB, FXR1, GANAB, GAPDH, GCN1, GDI2, GFPT2, GLB1, GLO1, GLOD4, GLUD1, GMPPB, GNAS, GPI, GPX1, GRB2, GSTP1, H2AC20, H2BC12, HADHB, HDGF, HDLBP, HINT1, HNRNPA1, HNRNPA2B1, HNRNPA3, HNRNPR, HNRNPU, HNRNPUL2, HSP90AA1, HSP90AB1, HSP90B1, HSPA1A, HSPA1B, HSPA4, HSPA5, HSPA8, HSPA9, HSPD1, HYOU1, IARS1, IDH1, IQGAP1, ITGB1, JUP, KARS1, KPNB1, KRT1, KRT10, KRT2, KRT6B, KRT9, LAP3, LARS1, LDHA, LGALS9, MAP1S, MDH2, MIF, MTCH2, MVP, MYH9, MYL6, MYL9, MYO1C, NAP1L4, NARS1, NDUFA10, NDUFS1, NES, NIBAN2, NME2, NOLC1, NONO, NOP56, NPM1, OSGEP, OXCT1, P4HA2, P4HB, PA2G4, PABPC1, PAFAH1B2, PARK7, PC, PDIA3, PDIA4, PDIA6, PEA15, PEBP1, PECAM1, PFKL, PFN1, PGD, PGK1, PGM1, PGRMC1, PHB2, PKM, PLBD2, PLEC, PLOD3, PLS3, PMPCA, PNP, POMC, PPA1, PPIA, PPP1CC, PPP1R7, PRDX2, PREP, PRKAR2A, PRKCSH, PRPS1, PSMA1, PSMA2, PSMB1, PSMB10, PSMB2, PSMB4, PSMC2, PSMD13, PSMD14, PSMD2, PSMD6, PSME1, PSME2, PSME3, PTBP1, PTGIS, PUF60, QDPR, RAB10, RAB11B, RAB2A, RAB5B, RAB5C, RAB7A, RALB, RAN, RAP1A, RASIP1, RBBP4, RCN1, RHOC, RIDA, RNH1, ROCK2, RPL12, RPL3, RPL4, RPL6, RPL7, RPL9, RPLP1, RPN1, RPN2, RPS10, RPS13, RPS15, RPS16, RPS18, RPS24, RPS3, RPS3A, RPS8, RPS9, RUVBL2, S100A9, SAE1, SDHA, SEC23A, SEC24C, SEC31A, SEPTIN7, SEPTIN8, SERPINB1, SERPINH1, SFPQ, SLC25A3, SLC25A6, SND1, SOD1, SPTBN1, SRI, SRM, SRSF3, SSR1, STIP1, STT3A, SUCLA2, SURF4, SWAP70, SYNCRIP, TAGLN2, TARS1, TCP1, TGM2, TKT, TOMM40, TPI1, TPM4, TPP1, TPT1, TSPO, TUBA1A, TUBB, TUBB3, TUBB4B, TUBB6, TXNDC5, TXNRD1, UBA1, UBE2L3, USO1, VASP, VDAC2, VIM, VPS29, VPS35, VWF, XPO1, YWHAB, YWHAE, YWHAZ
